Paper: PMC8655035 (part 1 of 3)
Gene lists read by software from the paper's tables and supplementary files (Rummagene). Names were converted to human gene symbols, whatever the organism studied; row order is not kept.

Column: 41467_2021_27442_MOESM5_ESM.xlsx-Supplementary_data_2-Unnamed_1
Caption: there was no evidence for GPCR mediated signalling (Supplementary Fig. 3a and Supplementary Data **2**)  Supplementary Data 2
Genes (101): ABAT, ABCA9, ABCD2, ABL2, ACSS3, ACVR1C, ADAM17, ADCY5, ADRB1, ALDH3B1, ALDH6A1, ALDH7A1, AMOT, ANGPT1, AP4B1, APOB, ARNT2, ATF2, ATP5F1B, ATP6V0E1, ATR, B3GALT6, C6, CA2, CACNA2D4, CBLB, CD36, CD4, CDK6, CDKN1C, CLDN1, COL21A1, COL4A5, CPB1, CPT1B, CSNK2A2, CTNNB1, CXCL12, CYP1B1, DBT, DCHS1, DHTKD1, DNM3, DYNLL2, EDN1, F2RL2, FABP5, FANCL, FMO4, FPGT, FPR3, FRAT1, FRAT2, FTL, GGT7, GPAT3, GPI, GPR37, GSTO2, HDAC1, HGF, IDH1, ITGB8, JAG2, JUP, KITLG, LDHB, LIPG, LSM5, LTB4R2, MAOB, MAPK12, MAPK8, MARCKSL1, MEF2B, MRPL15, NBR1, NT5C3A, PAN2, PDE3A, PIGF, PIK3R1, PIK3R3, PIM2, PLCD4, PLD1, RDH10, ROBO1, RPP14, S1PR1, SESN3, SOCS5, SPP1, TFAM, TGIF2, TICAM2, TP53, VCAM1, VEGFD, WEE1, ZNF853

Column: 41467_2021_27442_MOESM5_ESM.xlsx-Supplementary_data_2-Unnamed_2
Caption: there was no evidence for GPCR mediated signalling (Supplementary Fig. 3a and Supplementary Data **2**)  Supplementary Data 2
Genes (116): ABCA8, ABCC3, ADAM17, ADCY5, ADRB1, AGTR1, ALDH7A1, AMOT, AMY2B, ANAPC13, ARAF, ARF1, ATF2, ATP1B1, ATP6V0E1, BBOX1, BMF, C5, C6, CAB39, CACNA2D4, CALCRL, CAPN2, CBLB, CCND1, CD36, CD37, CD4, CDK6, CLTCL1, COL21A1, CPT1B, CRNKL1, CROT, CTNNB1, CTSF, CYBRD1, CYP1B1, DBT, DLAT, DNAH14, DYNC2LI1, EDN1, EFNA4, EGFR, ELMO2, EXTL2, FANCE, FMO2, FRAT1, FRAT2, FTL, GABBR1, GLI3, GNAI1, GNG11, GNPDA1, GPAT3, GSTA4, GSTO2, H4C8, HES6, HIPK3, HSP90AA1, IDH1, IFIT1, ITGB1, JAG2, KCNJ8, KITLG, LDHB, LPIN1, LYPLA1, MAOB, MAPK12, MAPK8, MLF1, MTMR4, NCEH1, NDUFA9, NQO1, PARD6G, PARP1, PDE3A, PFKFB1, PIGV, PIK3R1, PIK3R3, PIKFYVE, PIP4P2, PKN2, PLCD4, PLD1, PLIN5, POP1, PRNP, RDH11, RPS29, SDHC, SEMA6C, SESN3, SIAH1, SKIC3, SMAD1, SOCS5, SPP1, TFAM, TICAM2, TNFRSF11B, TP53, TP53I3, TRAF4, VEGFD, WDR5B, WEE1, ZNF311

Column: 41467_2021_27442_MOESM5_ESM.xlsx-Supplementary_data_2-Unnamed_3
Caption: there was no evidence for GPCR mediated signalling (Supplementary Fig. 3a and Supplementary Data **2**)  Supplementary Data 2
Genes (120): ABCA3, ACADL, ACAT2, ACOT2, ACTN4, ACVR1C, ADCY5, ADIPOQ, ADRA2A, AGTR1, AKT1, ALDH3B1, ALDH7A1, ALDOA, ANK3, ARAF, ATF2, ATP1B1, ATP5F1A, ATP5F1B, ATP6V0C, BCL2L1, C5, CACNA2D4, CAPN2, CD4, CDC16, CDC25B, CDK6, CFH, CLTCL1, COL4A5, COX6C, CPB1, CPT1B, CREB3, CTNNB1, CXCL12, DCN, DCTN4, DDX39B, DERL2, DET1, DHTKD1, DLAT, DLG3, DYNC1I2, EDNRA, EDNRB, EFNA4, ELAC1, ELMO2, EZH1, F11R, FRAT2, FUT8, GABBR1, GFPT1, GNAI1, GNG11, GRIA3, GSTA4, H2BC21, HACL1, HDAC1, HLA-A, HSP90AA1, IDH1, IL11RA, IRAK1, ITGB1, JUP, KCNE3, KDELR3, KITLG, LAMB1, LDHB, LEPR, LRRC4, LRRK2, LSM5, LTB4R2, LYPLA1, MAOB, MAPK12, MAPK8, MCCC1, MLH1, MTMR4, MYLIP, NCEH1, NDUFA9, PAPSS1, PARD6G, PDE3B, PIGY, PIK3R1, PIK3R3, PIKFYVE, PLCD4, PLD1, POLI, PPP1R1B, RAB7A, RDH5, RNASEL, RPL10, SELP, SESN1, SLC11A2, SMAD1, ST3GAL1, STMN1, STXBP1, TAP2, TOMM7, TP53, TUBA1B, VCAM1, VEGFD

Column: 41467_2021_27442_MOESM5_ESM.xlsx-Supplementary_data_2-Unnamed_4
Caption: there was no evidence for GPCR mediated signalling (Supplementary Fig. 3a and Supplementary Data **2**)  Supplementary Data 2
Genes (132): ABCD2, ABL2, ACADL, ACADM, ACADSB, ADCY5, ADCY7, AGTR1, AKT1, ALDOA, ARNT2, ARPC1B, ASAP1, ATF2, ATP1B1, ATP2B4, ATP5F1B, ATP6V0E1, C3, C5, CARD6, CAV2, CCND1, CCNG2, CD36, CD59, CDC25B, CDK6, CDKN2C, CES1, CHPF, COL4A5, CPT1B, CREB3, CSNK2A2, CTNNB1, CTSO, CXCL12, DHX36, DLG3, DNAH1, DOCK4, DVL3, DYNC1LI2, EDNRA, EFNA4, EGFR, EIF4A2, EIF4A3, EPAS1, EPB41L4B, FRAT1, FTH1, GFPT2, GFUS, GNAI1, GNB4, GNG11, GOT2, GPC4, GRIA3, GSTA4, GSTM3, GTF2B, H2AC6, H2BC5, HDAC1, HLA-A, HLA-C, HMGCR, HSP90AA1, IDH1, IGF1R, IL11RA, IQSEC2, ITGB1, JUN, KDELR2, KYAT3, LAPTM4B, LCLAT1, LEPR, MAOB, MAP2K3, MAPK12, MAPK8, MET, MLH1, MMP14, MRC2, NCEH1, NDUFA9, NDUFB3, NEO1, NQO1, NTNG1, PCK1, PDE3A, PDE3B, PFN1, PIGC, PIK3R1, PIK3R3, PIKFYVE, PIP4K2A, PKM, PPARD, PPARGC1B, PPP2R5D, RBPJ, RETSAT, RGS2, RNASEL, RPL34, SDHD, SESN1, SETMAR, SLC11A2, SLC4A2, SMO, SRC, TCIRG1, TNFSF18, TP53, TRAF4, TSHR, TUSC3, UBE2W, UQCRC2, VCL, VEGFD, ZNF443

Column: 41467_2021_27442_MOESM5_ESM.xlsx-Supplementary_data_2-Unnamed_5
Caption: there was no evidence for GPCR mediated signalling (Supplementary Fig. 3a and Supplementary Data **2**)  Supplementary Data 2
Genes (135): ABCC3, ABHD5, ACADM, ACAT2, ACKR4, ACTG1, ACTR3B, ADCY7, AGTR1, AJUBA, AKR1C1, AKT1, ALDOC, AOX1, AP2A2, ARAF, ARPC1B, ARPC2, ATF2, ATP1B1, ATP5MC3, ATP6V0C, ATP6V0D1, ATR, BST1, BTG3, CAPN2, CBLB, CCND1, CD36, CDK6, CDKN2C, COL3A1, COL4A5, CREB3, CSNK1E, CTNNB1, CTSB, CTSO, CXCL12, CYB5R3, DAG1, DDX39B, DERL1, DLD, DSE, EDN1, EDNRA, EDNRB, EEF2, EGFR, ELK1, ERCC1, FABP7, FGF2, GNAI1, GNB4, GNG11, GPX4, GRIA3, GSTA4, GSTM2, H2AC6, H2BC21, HDAC1, HDAC2, HK2, HMGCR, HMOX1, HNRNPA1, HOXA10, HRAS, HSP90AA1, IGF1R, IL17RE, IRAK1, ITGB1, KCNK3, KMT5B, KYAT3, LAMB1, LEPR, LIPA, LPAR6, MAML1, MAP3K12, MAPK8, MDH1, NCOA2, NDUFA9, NDUFB3, NUDT16, PARP1, PCCB, PCK1, PDE3B, PEX2, PFKFB1, PGAP1, PGK1, PIK3R1, PIK3R3, PIP4P1, PLA2G6, PLCB3, PLD1, PLPP5, PTEN, PTK2B, RAB3D, RAB7A, REST, RPL6, S1PR1, SDHC, SELP, SEMA3F, SLC27A4, SMAD3, SRC, STAT6, SUFU, TFE3, TFPI, TGFB1, TP53, TPM3, TSC2, TUBB4B, UBE2E3, UPF3A, VCAM1, VEGFD, ZNF254, ZNF516

Column: 41467_2021_27442_MOESM5_ESM.xlsx-Supplementary_data_2-Unnamed_6
Caption: there was no evidence for GPCR mediated signalling (Supplementary Fig. 3a and Supplementary Data **2**)  Supplementary Data 2
Genes (150): ABCC5, ACADM, ACAT2, ACTG1, ADCY7, ADCY9, ADIPOQ, ADM, AGTR1, AKT1, AKT1S1, ALDH6A1, ALDOA, ANGPT1, AP2A1, APOE, ARAF, ATF2, ATF6, ATP1B1, ATP2B4, ATP5F1A, ATP5F1B, ATP6V0C, ATP6V0E1, ATR, AWAT2, BAD, BAMBI, BCL2L1, BCR, BECN1, C3, CACNB3, CCND1, CD36, CD55, CD59, CDC42, CDK6, CHMP7, CHST11, COL12A1, COL3A1, COL4A5, CREB3L1, CSNK2A2, CTNNB1, DAG1, DCN, DDX39B, DEFB1, DGAT2, DLD, DPM2, DVL3, EGFR, EHHADH, ENO1, ENTPD5, EPHX1, F2RL2, FABP4, FANCI, FGF1, FGF2, FRAT2, FTH1, FZD7, GALC, GFUS, GNAI1, GNB2, GNB4, GNG11, GSTM2, H2BC5, H3-3B, HDAC1, HK2, HLA-C, HRAS, IL11RA, IL13RA1, IL1B, IRAK1, ITGA11, ITGA4, ITGB1, KLHL9, LPIN1, MAOB, MAP2K3, MAPK12, MAPK8, MCU, MDH1, MED17, MMP14, NDUFA8, NDUFA9, NLGN2, NUDT16, ODC1, OGT, OPTN, PARP1, PCCB, PCK1, PDE3A, PDE3B, PFN1, PHYH, PIK3R1, PIK3R3, PIP5K1C, PLCB3, PLRG1, PPP1R1B, PRKCD, RAB7A, RARA, RASSF1, RPL7, RRAS2, SDHC, SEMA3A, SLC1A5, SLC30A1, SLC37A4, SLC38A1, SLC4A2, SMAD1, SNX12, STAT6, STIM1, STX4, TGFB1, THBS2, TP53, TRIM5, TSC2, TUBB4B, TUBB6, TXNRD1, UCHL1, VCL, VEGFA, VEGFD, ZNF418

Column: 41467_2021_27442_MOESM5_ESM.xlsx-Supplementary_data_2-Unnamed_7
Caption: there was no evidence for GPCR mediated signalling (Supplementary Fig. 3a and Supplementary Data **2**)  Supplementary Data 2
Genes (142): ABCA2, ACAT2, ACSL5, ACTN4, ADCY7, ADCY9, ADH4, AK3, AKT1, ALDH6A1, ANAPC13, ANGPT1, AP2M1, ARAF, ARHGDIA, ARPC1B, ARPC2, ATP1B1, ATP2B4, ATP5F1A, ATR, BECN1, C3, CACNB4, CAPN2, CCL2, CCND1, CCNG2, CD36, CDC42, CHPF2, CLTCL1, COL1A2, COL3A1, COX6C, CREB3, CREB3L1, CTNNB1, DAG1, DIAPH1, DLD, DNAJB1, DVL3, EDN1, EGFR, EGLN1, EHHADH, EIF4EBP1, ENO1, EPHX1, F11R, FANCA, FDPS, FZD2, GNAI1, GNB2, GNB4, GPAA1, GPI, GPX4, GRIA3, GRK3, GSTM3, H2BC5, HADHB, HDAC1, HK2, HLA-B, HRAS, HSP90AA1, ICAM1, IL1B, ITGA1, ITGA11, ITGB1, JAG1, JUN, JUP, KAT2B, LEPR, MAP2K3, MAPK12, MAPK8, MCU, MLH1, MT1E, NAMPT, NDUFAF4, NDUFB3, NPC1, ORC4, OSMR, PARD6G, PARP4, PC, PCK1, PDE3A, PDK1, PFKFB1, PFKFB3, PFN1, PI4K2A, PIK3R1, PIK3R2, PIK3R3, PIP4K2A, PLA2G6, PLAU, PLCB3, PNPLA2, PPP2R5B, PTEN, RAB7A, RBMX, RBPJ, RPP25, RPS4Y1, RPTOR, SCARB1, SH3BP2, SLC11A2, SLC25A17, SLC4A2, SMAD3, SMURF2, SOCS2, SRC, STK4, TAP1, TBL1XR1, TGFB1, TJP2, TNFRSF1B, TP53, TPM3, TSC2, TUBB6, TXNRD3, UBE2H, VCAM1, VEGFA, ZNF33B

Column: 41467_2021_27442_MOESM5_ESM.xlsx-Supplementary_data_2-Unnamed_8
Caption: there was no evidence for GPCR mediated signalling (Supplementary Fig. 3a and Supplementary Data **2**)  Supplementary Data 2
Genes (150): ACAT2, ACTG1, ACTN4, ADCY5, ADCY7, ADCY9, AGPAT2, AGTR1, AKT1, AKT1S1, ALDH1A3, ALDH1B1, ANAPC13, ANGPT1, ANTXR1, ARAF, ARPC2, ATF2, ATP5F1B, ATP5MC3, ATP6V0C, ATR, B4GALT7, BAD, BECN1, BMPR2, BST1, C3, CAV2, CCND1, CD55, CDK6, CDKN2C, CFL2, CLCA2, CLTCL1, COL1A2, COL5A3, CREB3, CREB3L1, CREB5, CSNK1E, CTNNB1, CXCL12, DDX5, DLD, DNAJB1, DNAJC5, DVL3, EDNRB, EGFR, EHHADH, EIF3E, ERO1A, EZR, F11R, FANCG, FGF1, FGF2, FHL2, FOSL1, GLS, GNAI1, GNB2, GRK3, GSTM2, GSTM3, H2AC6, HDAC2, HLA-B, HLA-E, HMOX1, HRAS, HSD17B6, HSP90AA1, ICAM1, IGF1R, IL1B, IRAK1, IST1, ITGB1, JUN, LAMC1, LIPA, LPAR6, LPIN3, LTB4R, MAML1, MAP3K5, MAPKAP1, MBOAT7, MRAS, MT1X, NCOA2, NDUFB3, NOTCH2, NRP1, NTNG1, PATL1, PC, PCK1, PDCD4, PDE1B, PDK1, PEX1, PFKL, PGD, PGK1, PHKA2, PIGA, PIK3R1, PIK3R3, PKP2, PLA2G6, PLCB3, PPP1R1B, PTEN, PTGS1, PTK2B, RAC2, RARA, RBBP4, RBPJ, RPL21, RUNX1, SCARB1, SELPLG, SLC22A3, SLC2A5, SOCS3, SSX2IP, STAR, STIM1, STX2, TAP2, TCIRG1, TFE3, THOC5, TPM3, TPM4, TRPV2, TSC2, TSHR, TUBA1B, UGDH, UQCRC2, VCAM1, VEGFA, WNT5A, ZNF223

Column: 41467_2021_27442_MOESM5_ESM.xlsx-Supplementary_data_2-Unnamed_9
Caption: there was no evidence for GPCR mediated signalling (Supplementary Fig. 3a and Supplementary Data **2**)  Supplementary Data 2
Genes (141): ABCA2, ABCC9, ACOX1, ACTB, ACTG1, ADCY7, ADCY9, ADH4, ADIPOQ, AGPAT1, AGPAT3, AKT1, ALDH1A3, ARAF, ARPC1B, ATP1B1, ATP6V0C, ATP6V0D1, BCL2L1, BECN1, BMP6, C5AR1, CACNA1E, CALCOCO2, CALCRL, CAMKK2, CCL2, CCNB1, CCND1, CD44, CDC16, CDK6, CFL2, CHMP7, CLCA2, CNTFR, COL1A2, COL4A5, CREB3, CREB3L1, CREB3L2, CSNK1E, CTNNB1, CTNNBL1, CTSD, DTX1, DUSP1, DVL3, ECHDC1, EDNRB, EGFR, EGLN1, EIF4A3, ENO1, EXT1, FABP4, FGF2, FLOT1, FTH1, FZD1, GLG1, GLS, GNAI1, GNB2, GNB4, GNG11, GSTM3, GUK1, H2AJ, HDAC1, HLA-E, HRAS, HSD17B4, IL13RA1, IL1B, IL1R1, ILK, INMT, IRAK1, ITGA1, ITGA11, ITGB1, ITPK1, IVD, JAG2, JUN, LAMB1, LIFR, LPIN3, LUM, MAP2K3, MED1, MEF2D, MYLK, NBL1, NDUFA8, NDUFA9, NDUFS3, PCK1, PDE1B, PFKL, PFKP, PHKA2, PIK3R1, PIK3R2, PIK3R3, PIP5K1C, PKIA, PKM, PLCB3, PLOD2, PNPLA2, PPP1R15A, PPP2R5D, PSMC4, PTEN, RASSF1, RECK, RHOG, RPSA, RPTOR, SCARB1, SERPINB2, SERPINB6, SLC39A14, SMAD3, SMO, SOCS2, SOCS3, SRC, STAR, STMN1, TAP2, TCIRG1, TGFB1, TP53, TPM2, TSC2, TUBA1C, UAP1L1, ZNF19

Column: 41467_2021_27442_MOESM5_ESM.xlsx-Supplementary_data_2-Unnamed_10
Caption: there was no evidence for GPCR mediated signalling (Supplementary Fig. 3a and Supplementary Data **2**)  Supplementary Data 2
Genes (145): ABCC6, ACHE, ACOX1, ACSL5, ACTB, ACTG1, ACTN1, ACTN4, ADAM10, ADCY7, ADCY9, ADH4, ADIPOQ, ADRA2A, AGPAT3, AKT1, ALDH1A3, ALDH1B1, ANAPC13, ANGPT1, ANGPTL4, AOX1, AQP3, ARAF, ARF1, ATP1B1, ATP2B4, ATP5MC3, ATP6V0D1, ATR, BAD, BCL2L1, C4A, CAV2, CCND1, CDC16, CDC42, CDK6, CLTB, COL3A1, COL6A1, COX6C, CREB3, CREB5, CTNNB1, CTSB, DGKQ, DLD, DNAJB12, DVL1, DVL3, EGFR, EIF3E, EIF4EBP1, ELK1, EZR, FANCG, FGF1, FGF2, FZD7, GABBR1, GADD45B, GGT7, GM2A, GNAI1, GNB2, GNB4, GNG12, GSTM2, HADHB, HRAS, HSP90AA1, ICAM1, IDH1, IGF1R, IL17RE, IL1B, INPP5K, ITGA1, ITGA4, ITGAV, JAG1, JUN, KCNMA1, MAD1L1, MCU, MOGAT2, MPZL1, MRC2, MRPS18B, MT1X, NDUFAF1, NDUFB11, NDUFS3, NOTCH3, NQO1, OSMR, PANX1, PECR, PI4K2A, PIGF, PIK3R1, PIK3R2, PIK3R3, PKM, PKN1, PLAT, PLCB3, PPARA, PPP1R1B, PPP2R5D, PTEN, RAC2, RARA, RASGRF2, RASGRP1, RHOQ, RPL31, RRAS, RUNX1, SCARB1, SF3B2, SGMS2, SLC1A5, SLC27A1, SLC4A2, SMAD3, SOCS3, SPHK1, SRC, STAR, STAT6, TAP2, TGFB1, TLN1, TLR4, TP53, TPM1, TSC2, TUBA1B, UBE4A, UCK2, VCL, XYLT1, ZNF614

Column: 41467_2021_27442_MOESM5_ESM.xlsx-Supplementary_data_2-Unnamed_11
Caption: there was no evidence for GPCR mediated signalling (Supplementary Fig. 3a and Supplementary Data **2**)  Supplementary Data 2
Genes (143): ACTG1, ACTN4, ADCY5, ADCY7, ADCY9, AKT1, ALDH1B1, ALDOC, ANPEP, AOX1, AP4E1, ARAF, ARPC1B, ATP2B4, ATP5F1A, ATP5MC1, B3GAT3, BAD, BCKDHA, BCL2L1, BMP6, BOK, C4A, C4B, CAV2, CCND1, CD14, CDC16, CDC42, CDK1, COL1A2, COL5A1, CREB3, CREB3L1, CREB3L2, CREB5, CSNK2A2, CTNNB1, CTSB, CYP1A2, DCK, DGKQ, EDNRA, EEF2, EGFR, EHHADH, ELK1, EME1, EZH2, FDPS, FGF1, FHIT, FTL, FZD8, GAPDH, GFPT2, GNAI1, GNB2, GNB4, GNG11, GNG12, GRIA3, GSTA4, H2AJ, HDAC2, HLA-A, HLA-B, HRAS, HSD17B6, HSPB1, ICAM1, IGF1R, IL1B, ILK, ITGA8, ITGAV, ITPR3, JAG1, JUN, KCNK3, LAMC1, LAT, LDHA, LDHB, LIMK1, MAP2K3, MAPK8, MT2A, MYL12B, NDUFA8, NDUFB11, NOTCH2, NUP188, PAN2, PCK1, PDE1B, PDE3B, PIGV, PIK3R1, PIK3R2, PIP5K1C, PKM, PLAU, PLCB3, PLCH1, PRKCD, PSD3, PTEN, PTK2B, RAB8A, RAC2, RET, RORA, RPL4, RPTOR, RRAS2, SDHC, SEMA3D, SERPINE1, SIRPA, SLC2A5, SLC4A4, SMAD3, SOCS3, SRC, STAR, SYVN1, TAP1, TAP2, TCIRG1, TEK, TNFRSF1B, TNFSF4, TP53, TSC2, TSPO, TUBA1C, TUBB2A, TUBB4B, UQCRC2, VCL, VEGFA, ZNF790

Column: 41467_2021_27442_MOESM5_ESM.xlsx-Supplementary_data_2-Unnamed_12
Caption: there was no evidence for GPCR mediated signalling (Supplementary Fig. 3a and Supplementary Data **2**)  Supplementary Data 2
Genes (146): ABCD1, ACHE, ADCY5, ADCY7, ADCY9, ADIPOQ, ADRB1, AGPAT3, AGTR1, AKT1, AKT1S1, ALDH1B1, ARAF, ARF1, ARPC2, ATP6V0D1, BAD, BCL2L1, C3, CACNB4, CAMKK2, CCL2, CCND1, CD14, CD86, CDC42, CDK6, CES2, CFI, CNTFR, COL3A1, COL6A1, COX16, COX6C, CREB3, CREB3L1, CREB3L2, CREB5, CSK, CTNNB1, CYB5R3, CYP1A2, CYP1B1, DGAT2, DIAPH1, DLAT, DVL1, EGFR, ELK1, FGF2, FRMD6, FURIN, FZD2, GGA1, GNAI1, GNG12, GSTM2, H3-3B, HDAC2, HK2, HLA-E, HMGCL, HMOX1, HRAS, HSPG2, HTR2A, ID3, IDH1, IGF1R, IL1B, IRAK1, ITGA1, ITGA5, ITGA8, ITGB1, JUN, LAMB1, LAMB3, LDHA, LMNA, LSM5, MAP3K5, MAPKAPK2, MET, MGAM, MYL12B, NDST1, NDUFB3, NDUFS2, NDUFS3, NEO1, NPC1L1, OAS3, PDE1C, PDE3B, PDGFA, PIGY, PIK3R1, PIM1, PKM, PLCB3, PLEKHM2, PLOD3, PPA2, PPARD, PPP1R12C, PPP2R5D, PRNP, PTEN, RAC2, RANGAP1, RASGRF2, RPS4X, RPS6KA2, RPS6KA4, RPTOR, RUNX1, SDHD, SEC13, SEC23A, SERPIND1, SERPINE1, SHARPIN, SHISA5, SKIC3, SKIL, SLC27A4, SLC2A1, SOCS2, SRC, STAT6, STK4, TGFB1, TNFRSF1B, TPM3, TRPM8, TRPV2, TSC2, TUBB2A, TUBB6, VCL, VEGFD, VPS37A, WNT2, WWP1, ZNF420

Column: 41467_2021_27442_MOESM5_ESM.xlsx-Supplementary_data_2-Unnamed_13
Caption: there was no evidence for GPCR mediated signalling (Supplementary Fig. 3a and Supplementary Data **2**)  Supplementary Data 2
Genes (134): ABCG1, ABL2, ACAT2, ACOX1, ACSS3, ACTB, ACTG1, ACTN1, ADCY7, ADCY9, AKT1, AQP1, ARAF, ATF2, ATP5MC3, BAD, C2, C3, C4A, C4B, C5AR1, CCL2, CCNB1, CCND1, CD44, CD86, CDC25B, CFL2, CHST3, COL18A1, COL1A2, COX18, CPT1B, CREB3, CREB3L1, CREB3L2, CREB5, CRNKL1, CTNNB1, CTSB, CTSD, CXCL12, DBI, DDX5, DGKQ, DLD, DTX3L, EDNRA, EGR2, EIF4EBP1, EIF4EBP2, FGF5, FLNB, FOSL1, FZD7, GAPDH, GFPT1, GFUS, GNB2, GNB4, GNG12, GSTM3, H3-3B, HLA-C, HLA-F, HRAS, IGF1R, IL1B, IL1R1, IQGAP1, IRAG1, ITGA4, ITGAV, ITGB1, ITPK1, ITPR3, JUN, KAT2B, KDELR3, LIFR, LMNA, LPAR6, LSM5, MANBA, MAP2K3, MET, MGLL, MRAS, MTMR4, MYL12B, NDUFB11, NDUFS2, NEDD4, NOTCH3, NPR1, OAS3, PDE1C, PEMT, PFKFB3, PIGC, PIK3R1, PIK3R2, PKM, PLCB3, PLOD1, PPARA, PPP1R1B, PPP2R5B, PRKCD, PTEN, PTGS1, PTK2B, RAB7A, RELN, RGS2, RHOG, RPL35A, SCARB1, SDHD, SEC13, SLC1A2, SLC2A1, SOCS3, SRC, STX3, TGFB1, TGFBR2, TK1, TLR4, TP53, TPM4, UQCRC2, VEGFA, ZNF415

Column: 41467_2021_27442_MOESM5_ESM.xlsx-Supplementary_data_2-Unnamed_14
Caption: there was no evidence for GPCR mediated signalling (Supplementary Fig. 3a and Supplementary Data **2**)  Supplementary Data 2
Genes (136): ACSL5, ACTB, ACTG1, ACVR1B, ADCY7, ADCY9, ADH4, ADIPOQ, AGPAT2, AK4, AKT1, AKT1S1, ALDH7A1, AMOTL2, AQP3, ASAP1, ATP5MC1, ATP5PO, BAD, BCKDHA, BMPR2, C4A, CACNA1E, CCND1, CD14, CDC42, CDK1, CLNS1A, COLGALT1, CREB3, CREB3L1, CRYAB, CTNS, CTSD, DBT, DDX39B, DHX36, DIAPH1, DPP4, EDNRB, EGFR, FASN, FGF1, FGF2, FHIT, FZD7, GABRR2, GLI3, GLS, GNB2, GNG12, GRB10, GYS1, HK2, HLA-A, HLA-E, HRAS, HRH1, HS3ST3A1, HSP90AA1, IL1B, IL1RAP, INPP5K, ITGA1, ITGA4, ITGA8, ITGB1, ITPR3, JUN, KAT2B, KCNMA1, KDELR2, LAT, LBP, LDHA, MAOB, MAP2K3, MCM2, MGLL, MMP1, MMP16, NDUFA8, NDUFB3, NDUFS3, NFASC, NPR1, NRP1, OAS1, PARVA, PCK1, PDGFA, PFKL, PGAP1, PIK3R1, PIK3R2, PIKFYVE, PKN2, PLCB3, PLD1, PNPLA6, PPARD, PPP1R12C, PRKCD, PTEN, PTGS1, PTK2B, RPS27A, RPTOR, RRAS2, SCARB1, SH3BP2, SHARPIN, SIVA1, SLC11A2, SLC1A1, SLC29A1, SLC38A5, SMAD3, SMARCA2, SMURF2, SRC, STAR, TFE3, TGFB1, TGFBR2, THBS2, THRA, TLN1, TLR4, TP53, TPM2, TRIB3, VASP, WNT5A, YWHAH, ZNF177

Column: 41467_2021_27442_MOESM5_ESM.xlsx-Supplementary_data_2-Unnamed_15
Caption: there was no evidence for GPCR mediated signalling (Supplementary Fig. 3a and Supplementary Data **2**)  Supplementary Data 2
Genes (140): AACS, ABCA9, ACADL, ACE, ACTB, ACTG1, ACTN4, ADCY7, ADCY9, ADRM1, AGPAT1, AGTR1, AKT1, ALDOC, ANGPTL4, AOX1, ARAF, ATP2B4, ATP5MC3, ATP6V0C, BAD, BCL2L1, BCL3, BIRC5, BNIP3, BTG3, C4B, CACNB3, CBLB, CCNB1, CCND1, CD14, CD86, CDK1, CDK9, CHSY3, COL6A2, COX6C, CRAT, CREB3, CREB3L1, CREB3L2, CREB5, CYP17A1, DUSP1, DUSP4, EIF4A3, EIF4EBP1, ELK1, ERO1A, EZR, FGF2, FHIT, FOSL1, FOXP1, FZD1, FZD7, GABBR1, GABBR2, GABRR2, GADD45B, GBP1, GNAI1, GNB4, GNG12, GNPTAB, GPX4, GRIA3, GSN, HDAC2, HLA-A, HLA-B, HLA-C, HMOX1, HRAS, ICAM1, IGF1R, IL11, IL1B, INHBA, ITGA11, ITGA5, ITGAV, ITPR3, JAG1, JAG2, JUN, KCNJ15, KCNMA1, KLF4, KMT5A, LAMB1, LAMB3, LDHA, LDHB, LMNA, MDH1, MET, MRPS11, MYLK, NDUFB11, NDUFS2, NPR1, NPRL3, P2RY12, PDGFA, PFKP, PFN1, PIK3R1, PIK3R2, PIP4K2A, PLA2R1, PLCB3, PPP2R5B, PPP2R5D, PRKCD, PTDSS2, RAB11FIP5, RAC2, RASGRP1, RRAS2, SCRIB, SDHD, SKP2, SLC1A2, SLC27A1, SLC2A1, SRC, SYNPO, TAP2, TGFB1, TGFBR2, TLN1, TLR4, TNFRSF1B, TPM1, UGDH, VEGFA, XDH, ZNF627

Column: 41467_2021_27442_MOESM5_ESM.xlsx-Supplementary_data_2-Unnamed_16
Caption: there was no evidence for GPCR mediated signalling (Supplementary Fig. 3a and Supplementary Data **2**)  Supplementary Data 2
Genes (120): ABCA8, ABCD1, ACADM, ACADSB, ACTB, ACTG1, ADAM17, ADCY7, ADCY9, ADM, AGPAT2, AKT1, ALDH1B1, ANK2, AQP1, ARPC1B, ATP5MC1, ATP6V0C, ATP6V0E1, B4GALT1, BAD, BCL2L1, C4B, CACNB4, CCNB1, CCND1, CDC42, CFI, CKS2, CLDN11, CLTB, COL6A2, CREB3L2, CREB5, CTSD, DAB2IP, DLD, DVL1, DVL3, EGFR, ELN, FCGR2C, FGF1, FGF2, FTH1, FZD1, FZD2, FZD7, GDF6, GNB4, GSTA4, HDAC1, HK2, HLA-C, HLA-E, HMOX1, HNRNPA1, HRAS, HTR2A, ICAM1, IGF1R, IL17RE, IL1B, IL1R1, ILK, ITGA3, ITGA4, ITGB1, ITPR3, JUN, LAMB3, LAT, MEF2D, MLH1, MYL4, MYL9, MYLK, NDUFA3, NDUFA8, NTRK2, NUDT16, PDE1C, PDGFA, PFKFB4, PFKL, PIK3R1, PIK3R2, PIK3R3, PIP4K2A, PLCB3, PPP1R3C, PRKCD, PTEN, PVR, ROR1, RPTOR, RRAS, RRAS2, RTN4, SAMHD1, SEC13, SELPLG, SERPINE1, SLC1A1, SLC2A1, SLC4A4, SLC6A12, SMAD3, SOCS3, SRC, TCIRG1, TGFBR2, TPP1, TSPO, UAP1L1, UBXN6, UQCRC2, VEGFA, YBX3, ZFP82

Column: 41467_2021_27442_MOESM5_ESM.xlsx-Supplementary_data_2-Unnamed_17
Caption: there was no evidence for GPCR mediated signalling (Supplementary Fig. 3a and Supplementary Data **2**)  Supplementary Data 2
Genes (127): ABCA3, ACADM, ACOX1, ACSL5, ACTB, ACTG1, ACTN1, ACTN4, ADA, ADCY5, ADCY7, ADCY9, ADH4, AGPAT1, AKT1, ANGPTL8, AQP9, ARAF, ARF1, ARHGDIB, ATP5PO, ATP6V0C, ATP6V0D1, ATP6V0E1, BAD, BCAT1, BCL2L1, C2, C3, C5AR1, CAMKK2, CCL2, CCND1, CD14, CLDN11, COL11A1, COX6C, CREB3L1, CREB3L2, CREB5, CTSB, DAPK1, DHTKD1, DNM3, DVL1, EGFR, ELK1, EPHB2, FGF1, FGF5, FLNC, FLOT2, FNIP2, FZD8, GABBR2, GADD45B, GFPT2, GNB2, GNG12, GRIA3, GSDMD, HDAC1, HK2, HLA-C, HRAS, ICAM1, IL1B, IL1R1, IL7R, IRAK2, ITGA8, ITPR3, JAG1, JUN, LAMB3, LEP, LIPG, MAD1L1, MAP2K3, MRPL15, MYL12B, MYLK, NDUFS3, NPR1, OAS1, PC, PCCB, PCK1, PDE1C, PFKL, PIK3R1, PIK3R2, PIM1, PIP5K1C, PLAT, PLAU, PLCB3, PLRG1, PPARA, PPP1R1B, PPP2R5B, PRKCD, PTK2B, RAB8A, RAC2, RAD23A, RARA, RASSF1, SCARB1, SDHD, SLC27A4, SMAD3, SNUPN, SPHK1, SPTLC2, SRC, STEAP3, STK4, TGFB1, TLN1, TLR4, TNFRSF12A, TPM4, TUBA1C, UAP1, VCL, ZNF107

Column: 41467_2021_27442_MOESM5_ESM.xlsx-Supplementary_data_2-Unnamed_18
Caption: there was no evidence for GPCR mediated signalling (Supplementary Fig. 3a and Supplementary Data **2**)  Supplementary Data 2
Genes (127): ABCD2, ABL2, ACAT2, ACLY, ACSL5, ACTB, ADAM10, ADCY7, ADCY9, AGRN, AKT1, ALDH1B1, ALDH6A1, ARAF, ATP5PO, ATP6V0C, BAD, BBOX1, BNIP3, C4A, CA2, CACNA1E, CACNB3, CAPZB, CCND1, CD86, CDC42, CDK1, CHPF2, COL1A1, COL27A1, COX17, CREB3L1, CREB3L2, DIAPH1, DSP, DVL3, EGFR, EIF4EBP1, ERO1A, EZH2, FANCL, FHL2, FZD2, FZD7, FZD8, GABRR2, GNB2, GNG12, GPAT3, HDAC8, HLA-A, HMOX1, HRAS, HTR2A, ICAM1, IGF1R, IGFBP3, INPP5K, ITGA5, ITGA8, ITGB1, JUN, KCNMA1, LAMC3, LEPR, LMNB2, MAGI1, MAP3K5, MAPKAPK2, MEF2D, MLST8, MMP16, MYH10, NBR1, NDUFA3, NDUFB11, NDUFS2, NPR1, NR1H2, OAS3, PDE4C, PDGFA, PFKP, PI4K2A, PIK3R2, PIK3R3, PIKFYVE, PIM1, PIP5K1C, PLA2G15, PLA2G6, PLCB3, PSMD3, RAC2, RBMX, RBPJ, RORA, RPS29, RRAS2, RRBP1, SCARB1, SEMA3C, SKP2, SLC1A1, SMAD3, SMO, SMURF2, SOCS2, SOCS3, SPHK1, SRC, SSX2IP, STAR, TEK, TIMP1, TLR4, TNFRSF10D, TSHR, TUBA1C, TUBB6, UQCRC2, VCL, WNT2, WNT5A, XDH, ZNF211

Column: 41467_2021_27442_MOESM5_ESM.xlsx-Supplementary_data_2-Unnamed_19
Caption: there was no evidence for GPCR mediated signalling (Supplementary Fig. 3a and Supplementary Data **2**)  Supplementary Data 2
Genes (125): ABCC3, ACAT2, ACTG1, ADCY7, ADCY9, AK5, AKT1, ALDH7A1, AMY2B, ARAF, ARPC1B, ARPC2, ATF6, ATP5MC1, B4GALT7, BAMBI, BMP6, BMPR2, C4A, C4B, CACNB3, CACNB4, CBLB, CCNB1, CCND1, CD14, CD44, CD86, CDC42, CDK1, COL1A1, COL1A2, COMP, CREB3, CREB3L1, CREB3L2, CREB5, CROT, CRYAB, CYP1A2, DBT, DDX5, DFFA, DIAPH1, EDEM1, EGFR, EIF4EBP1, ELK1, EZH1, EZR, FASN, FGF5, FZD2, GADD45B, GNB2, GPER1, HADHB, HDAC2, HDAC8, HLA-A, HLA-F, HRH1, HSP90AA1, HSPB1, IGF1R, IL1B, IL1R1, ITGA4, ITGA5, ITGAV, ITPR3, JUN, KCNMA1, KLF2, KRT18, LITAF, LPAR6, MGLL, MRAS, NDUFA3, NDUFS2, NDUFS3, NEDD4, NGF, OAS3, PDE3B, PDGFA, PDK1, PFKFB3, PIK3R2, PIP4P1, PKM, PLAU, PLCB3, PPARA, PPP1R14A, PTGS1, PTK2B, RAC2, RASSF1, RPL10, RPP14, RPS6KA2, RUNX1, SCARB1, SDC3, SERPINE1, SLC16A3, SLC1A2, SLC39A14, SLC6A12, SMAD3, SOCS3, SPHK1, SRC, TCIRG1, TGFB1, TIAM1, TLR4, TP53, TPM2, TSHR, VEGFA, WNT5A, ZNF251

Column: 41467_2021_27442_MOESM5_ESM.xlsx-Supplementary_data_2-Unnamed_20
Caption: there was no evidence for GPCR mediated signalling (Supplementary Fig. 3a and Supplementary Data **2**)  Supplementary Data 2
Genes (117): ACE, ACTN1, ADCY7, ADCY9, AKT1, ALDH7A1, ANGPTL4, APOE, ARAF, ATP2B4, ATP6V0D1, BAD, BCL2L1, BCL3, BMPR2, CACNB4, CCL2, CCND1, CD14, CDC42, CFI, CFL2, CLTB, CPB1, CREB3L2, CREB5, CSK, CTNNBL1, DERL1, DET1, DLD, DUSP1, DVL3, EGFR, EHHADH, ETV6, EXT1, FGF2, FZD1, FZD2, GABBR2, GNAI1, GNG12, GYS1, H2AJ, HACL1, HLA-C, HRAS, HSPB1, ICAM1, IGF1R, IL1B, IL1R1, ITGA11, ITGA3, ITGA4, ITGAV, ITPK1, ITPR3, JUN, LAT, LBP, LDHA, LSP1, MAD1L1, MAP2K3, MAP3K5, MAPK8, MAPKAPK2, MET, MRAS, MYL9, MYLK, NBL1, NDUFB11, NGF, NT5E, OAS1, PDGFA, PFKL, PIK3R1, PIK3R2, PIP5K1C, PKM, PLCB3, PLXNA1, POP1, PRKCD, PTEN, RAC2, RARA, RASSF1, REST, RHOG, RPL34, RRAS2, SELP, SERPIND1, SETMAR, SKP2, SLC1A1, SLC2A1, SMAD3, SPHK1, SRC, STAR, STK4, TCIRG1, TGFB1, THRA, TLR4, TOMM7, TPM4, TSC2, VEGFA, WNT5A, ZNF3

Column: 41467_2021_27442_MOESM5_ESM.xlsx-Supplementary_data_2-Unnamed_21
Caption: there was no evidence for GPCR mediated signalling (Supplementary Fig. 3a and Supplementary Data **2**)  Supplementary Data 2
Genes (111): ABHD5, ACOX1, ACTA2, ACTB, ACTG1, ADCY5, ADCY7, ADCY9, AKT1, ALDOA, ARAF, ARNT2, ATP5MC1, BAD, BCL2L1, BMPR2, BNIP3, C2, C3, C4B, C5AR1, CACNB4, CAMKK2, CCL2, CCND1, CD14, CD276, CD44, CDC42, CDK1, COL1A2, CREB3, CREB3L1, CREB3L2, CSNK2A2, CTSD, DKK1, DUSP10, DVL1, ECHDC1, EIF4EBP1, ELAC1, FGD1, FHIT, FLNA, FZD7, GAPDH, GNG12, GPR37, GRK3, GYS1, HDAC2, HLA-C, HRAS, HTR2A, IDH1, IGF1R, IL1B, IL1R1, IL1RAP, INPP5K, ITGA5, ITPR3, JUN, KAT2B, KMT5B, KRT14, LBP, LMNA, MCCC1, MCM5, MET, MRAS, MYL12B, MYL9, OAS1, PDE4C, PDGFA, PIK3R2, PIP4K2A, PKM, PLAU, PREX1, PRKCD, PTEN, PTK2B, RAB8A, RAC2, RAD23B, RASSF2, RPL6, RUNX1, SCARB1, SERPINE1, SF3B2, SIRPA, SLC44A2, SOCS3, SRC, STAR, SV2A, TGFB1, TLR4, TUBA1C, UBE2W, UCP1, VASP, WNT5A, XDH, XYLT1, ZNF440
